Paper: PMC13809581
Gene lists read by software from the paper's tables and supplementary files (Rummagene). Names were converted to human gene symbols, whatever the organism studied; row order is not kept.

Column: Data_Sheet_1.pdf-0-Code
Genes (5): CA10, CA11, CA9, CA12, CA8

Column: Data_Sheet_1.pdf-5-Item
Genes (14): CA5A, CA1, CA8, CA11, CA2, CA10, CA3, CA9, CA12, CA6, CA7, CA13, CA14, CA4
